Source: Rummagene, which extracts columns of genes from supplementary tables. Genes are given as human symbols even where the study used another organism, and not in the table's order.

Genes (6): RNF5, MYC, CLDN4, SMARCC1, RBPJ, NAE1
Column: ijgm-18-3635.nxml-Table_1-Targets

Genes (13): SEMA3F, RASSF8, EZH2, SF3B1, TMBIM6, CXCL11, ENO1, OTUB2, MYC, TPM1, VEGFA, CCNB1, KDM5B
Column: ijgm-18-3635.nxml-Table_2-Targets

Paper: PMC12238139
